Paper: PMC10709343
Source: Rummagene, which extracts columns of genes from supplementary tables. Genes are given as human symbols even where the study used another organism, and not in the table's order.

Column: 41598_2023_48227_MOESM2_ESM.xlsx-TabS12_markGenes-Genes_associated_to_fibrosis_and_detected_by_our_DE
Caption: as comparisons to seven published studies are provided in Table 1 and Supplementary Tables **S1**  Supplementary Tables
Genes (84): FGG, COL1A2, MFAP4, COL4A2, PLG, THBD, ITGB1, SERPINA5, ALB, NR3C1, SERPINA1, MMP2, IMMP2L, PLAT, LAMC1, LAMB1, F11R, MMP14, HGF, CYP1B1, SFTPA1, SOD1, PLIN2, F2, ANG, ITGAM, SFTPB, FABP5, PTPRM, EPHB4, THBS1, TGFBI, MMP9, CHP1, TF, FABP3, MAP3K7, VEZF1, ITGA6, A2M, ANGPTL4, AGT, TIMP3, C3, PLA2G2A, F11, SGK3, SERPIND1, BAD, ADD1, CIB1, PROC, RTN4, ENPEP, NUCLEOLIN, COL3A1, TIMP1, COL5A1, HMOX1, NOS3, F12, PECAM1, LRG1, F13A1, PPBP, COL1A1, FGA, SERPINC1, LAMC3, NF1, LAMB2, SERPINE1, TIMP2, NAA15, THY1, FGB, SLC12A6, PROS1, APOH, SERPINF2, CDC42, MTDH, LAMC2, VCAM1
